Paper: PMC7610431
Gene lists read by software from the paper's tables and supplementary files (Rummagene). Names were converted to human gene symbols, whatever the organism studied; row order is not kept.

Column: EMS118799-supplement-Supplementary_table.xlsx-Table_2_Clusters-Unnamed_1
Caption: genes were deregulated in MLL4Q4092X MSCs compared to WT MSCs (Extended Data Fig. 9f, **Supplementary Table 1**)
Genes (67): ABHD1 ABHD5 ACACA BPTF BRCA1 CCDC57 CEP131 CHKB CILP2 CMTM6 COX20 CPSF6 DCUN1D4 DDR2 DLGAP5 DYNC1H1 EIF1AY EPG5 EPS8 FAM229A FERRY3 FHL1 GABBR1 GINM1 GRK3 GSTO2 H6PD HIGD1A HMGN3 HSD17B10 KCNJ14 KIF20B KPNA4 MAP3K12 MAPRE2 MON2 NAPB NFIA NOL7 NT5M PIP5KL1 RAD51D RIC1 RMND5B RNF123 RPS6KC1 SAR1B SCAMP3 SLC35A3 STYX TAF1A TBC1D5 TCF7L2 TNK2 TOR1AIP2 TRIM39-RPP21 TSC22D2 UCP3 USP12 ZCCHC10 ZFAND5 ZFHX3 ZFP41 ZMAT2 ZNF292 ZNF432 ZNF775

Column: EMS118799-supplement-Supplementary_table.xlsx-Table_2_Clusters-Unnamed_2
Caption: genes were deregulated in MLL4Q4092X MSCs compared to WT MSCs (Extended Data Fig. 9f, **Supplementary Table 1**)
Genes (47): ABCA7 ANKIB1 CDKAL1 CEP78 CFH CNOT7 CNST CPT1B DNM1L FKBP11 FMR1 GCC1 GOSR2 GPR173 ITGA2 KDM5C KLHL5 MAEA MAP2K4 MATCAP1 MTF2 NDUFC2 NR3C1 P4HTM PANK3 PIGS PTRHD1 RLIM RNPC3 RYBP RYR2 SBNO2 SCAF8 SMAD1 SMIM13 SREK1IP1 SSBP3 STARD3 TMEM177 TRAPPC2B TRIM52 UCN WAC ZC3H3 ZNF277 ZNF37A ZNF430

Column: EMS118799-supplement-Supplementary_table.xlsx-Table_2_Clusters-Unnamed_3
Caption: genes were deregulated in MLL4Q4092X MSCs compared to WT MSCs (Extended Data Fig. 9f, **Supplementary Table 1**)
Genes (30): ARIH2 BCAS2 BFSP1 BIN3 BIRC6 CKAP2L CMPK1 DNAJB14 EBLN2 FASTKD3 GPAM HMMR HSPH1 HUWE1 INTS6 LIAT1 LRRC37B LSM14A NEDD1 NIPBL RAB1A RASIP1 RPL36AL SPTY2D1 SYNGAP1 TAOK1 YKT6 ZNF2 ZNF671 ZRANB2

Column: EMS118799-supplement-Supplementary_table.xlsx-Table_2_Clusters-Unnamed_4
Caption: genes were deregulated in MLL4Q4092X MSCs compared to WT MSCs (Extended Data Fig. 9f, **Supplementary Table 1**)
Genes (86): ACOX3 ACP5 AGL ARL6IP5 ATP6V1E2 ATXN3 AVPI1 BTG1 CASTOR1 CCNL1 CCSER2 CD276 CIAPIN1 CNOT3 CTSA CWC22 CYBA CYP1B1 DDX27 DLEC1 DNAJC2 DRC8 DVL2 EDC3 EDEM3 ETV1 FAP FARS2 FBXL20 FDPS FUS GNL3 GTF2H1 H2AC13 HCN3 HEATR5B HEXD IGFL3 IGFN1 IRF3 JMJD1C KANSL3 MAP1LC3A MED13 MED18 MVK MYO16 NFKB2 NINJ1 NLRP11 NMI NSA2 NUDT4 OPTN PKLR PLGRKT PLTP PRPSAP2 RAB4B RBM19 REV1 RIT1 RPL22 SAP18 SEC62 SLC6A8 SMARCD3 SOS2 SUGT1 TBX15 TIMCC TMED10 TMEM126A TMEM167A TNIP2 TP53I3 TRMT1 TSPAN10 USP34 VPS33A VPS41 VPS4B ZBED8L ZMAT3 ZNF26 ZNF768

Column: EMS118799-supplement-Supplementary_table.xlsx-Table_2_Clusters-Unnamed_5
Caption: genes were deregulated in MLL4Q4092X MSCs compared to WT MSCs (Extended Data Fig. 9f, **Supplementary Table 1**)
Genes (19): ABHD4 ARHGEF28 ATG101 CCDC28A CERT1 COX6C ENPP2 GTF2B HOMEZ LSS NFIL3 NRBF2 SAT2 SESN2 SLFN5 TIGD2 UPF2 ZDHHC18 ZNHIT2

Column: EMS118799-supplement-Supplementary_table.xlsx-Table_2_Clusters-Unnamed_6
Caption: genes were deregulated in MLL4Q4092X MSCs compared to WT MSCs (Extended Data Fig. 9f, **Supplementary Table 1**)
Genes (133): ABHD14A-ACY1 ABHD14B ABL2 ACY1 ADCK1 ADSL ADTRP AP5M1 APLN APTX AREL1 ARHGEF16 ASPHD1 BASP1 BCL2 C12orf57 C1S CD46 CD68 CES2 CHMP4B CNIH2 CSTF1 CTNS CYLD CYSTM1 DDR1 DMRTA1 DNASE2 DPM3 DYRK1A EIF2AK2 EIF3K ELL3 ELN ESRRA EXOSC4 FAHD1 FBXW8 FHIP2A FLCN GAL3ST4 GBGT1 GHITM GRN GSTK1 GTF2H4 H4C11 HINT2 HOMER3 HOXC8 HOXD4 ISG15 ISY1 JDP2 JUND KANSL1 KCNE4 KIAA1217 LATS2 LIMS1 LRIG2 MCRIP2 MISFA MRPS18B MXD4 NDUFA3 NDUFA6 NFKBIE NIBAN1 NRBP1 NTPCR OXLD1 PDIA4 PGPEP1 PGRMC1 PIGV PIP4P1 PKIG PLEKHM1 PLPP4 PNPT1 POLR3D PPIL1 PPP2R5B PSMB10 PSMC4 PTGES RAB29 RAB3IL1 RIOX1 RNASEH2C ROMO1 RPL29 RPL4 RPL8 RPS20 SDHAF3 SEC24D SERPINF1 SIPA1L2 SLC52A1 SLC66A1 SLC6A9 SOX4 SPRING1 SPSB2 SPTLC3 STX6 TBC1D10A TBXAS1 TEN1 TGFBR3 TINF2 TLN2 TMEM119 TMEM254 TMEM70 TNFAIP3 TNKS2 TNNT1 TOP1MT TRAPPC5 TRIM3 TTC1 UBE2D2 UBL5 VMA12 VPS26C WARS1 ZNF317 ZNF619 ZNF691

Column: EMS118799-supplement-Supplementary_table.xlsx-Table_2_Clusters-Unnamed_7
Caption: genes were deregulated in MLL4Q4092X MSCs compared to WT MSCs (Extended Data Fig. 9f, **Supplementary Table 1**)
Genes (249): AACS AARS2 ABHD10 ABTB1 ACAD8 ACSS2 ADAT3 ADGRB2 AGBL5 ANAPC15 ANG APC2 ARSD ASAH1 ATG13 AURKAIP1 B9D1 BAIAP2 BAK1 BOLA1 BRD7 BRICD5 BSCL2 C2orf68 C8orf82 CACFD1 CAPG CASZ1 CCDC136 CCS CD160 CD2BP2 CD74 CDC42SE2 CDK16 CDPF1 CEP19 CHTF18 CLK4 COG5 COMTD1 COPE COQ8B CORO7-PAM16 CREBL2 CSTPP1 CXCR5 DAGLB DDX5 DHRS1 DNASE1L1 DPCD DUSP22 EIF2B4 ELOB ELOVL6 ENDOG EPS8L1 EZH1 FAM43A FAM91A1 FBXL8 FBXW9 FLAD1 GALK2 GATAD1 GDF5 GIT1 GLB1L GLI4 GOLGA2 GOLGA8B GPR107 GPT GRINA H2AJ HADHA HAPSTR1 HDAC5 HDAC6 HDX HLA-DRB1 ICAM3 IFNAR2 IL18BP IPO4 IQSEC2 ITGA11 ITPKC KCTD21 KCTD7 KDM3B KDSR LARP7 LCE2A LIPT1 LONP2 LRP10 LRRC8B LYPD1 MAD1L1 MAN1B1 MAP1S MAPK8 MARVELD1 MCTS1 MED6 MEF2A MEIS1 METTL6 MFSD12 MGLL MICOS13 MLST8 MOB2 MPDU1 MRPL33 MRPL47 MRPL54 MUL1 MUTYH MVB12A NAGLU NCK2 NDFIP2 NDUFA11 NDUFA13 NDUFS3 NDUFS7 NEURL4 NFATC4 NFKBIL1 NME3 NR1H3 NSMF OAZ3 OSBPL3 OSBPL7 OXA1L PADI1 PAM16 PDZD11 PEA15 PET117 PEX6 PHOX2A PIK3R2 PITHD1 PLAA PLAC8L1 PMEPA1 POLM POLR2I POLR2J PPIP5K1 PPM1A PPP1R21 PRAF2 PRDM9 PRDX5 PRELID3B PRX PSMB9 PSMC5 RAB3GAP2 RABAC1 RABGGTA RANBP1 RILPL1 RITA1 RPL12 RPL21 RPP38 RPS23 RPTOR RSPRY1 RWDD3 SCAND1 SDSL SEMA3F SEMA4F SERINC4 SHLD1 SLAMF9 SLC15A3 SLC25A16 SLC25A17 SMARCD2 SMARCE1 SMG6 SPIN2B SPOCK1 SPPL3 SREBF2 SSR4 STK11 STK16 SULT1A2 SURF1 TAF10 TANGO6 TBC1D14 TBC1D7-LOC100130357 TBCEL TBKBP1 TCN2 TENT4B TLE5 TM9SF4 TMED1 TMEM132A TMEM147 TMEM208 TMEM79 TMEM8B TNRC6B TOLLIP TRAPPC1 TRAPPC6A TRIM38 TSLIG3A TSLIG3B TSPAN31 UBE2F UBXN1 UNC119 UQCRQ USP27X VGLL2 VPS16 WDR46 WDR74 XIAP ZBED3 ZBTB45 ZCCHC2 ZCWPW1 ZER1 ZNF397 ZNF446 ZNF524 ZNF627 ZNF639 ZNF740 ZNF764 ZNF865 ZSWIM6 ZSWIM9 ZYG11B

Column: EMS118799-supplement-Supplementary_table.xlsx-Table_2_Clusters-Unnamed_8
Caption: genes were deregulated in MLL4Q4092X MSCs compared to WT MSCs (Extended Data Fig. 9f, **Supplementary Table 1**)
Genes (287): ACAA2 ACAP1 ACD ACOT8 ACTMAP ADAM19 ADAMTS2 ADAP1 ADGRE1 ADIPOR1 AHRR ALAD ALDH3A2 AMPD3 ANAPC1 ANP32A ANTXR1 AP1G2 AP2A1 ARFIP2 ARHGAP35 ARID3A ARPC4 ATF7 ATP10A ATPAF2 BEND6 BID BLOC1S1 BTD C10orf95 C1D C1orf52 C9orf85 CARMIL2 CBY1 CCDC117 CCDC134 CCDC22 CCNDBP1 CDIP1 CENPN CENPS-CORT CEP89 CERS2 CHKA CIITA CLK2 CLP1 CLTB CMBL CNOT12 COL5A2 COQ5 CORT CPT2 CRIP1 CRLF3 CROT CTXN1 DACT3 DCAF15 DCTD DEF8 DERL2 DGKG DHFR DNAJC30 DNAJC4 DOC2A DOCK6 DOP1B DPM2 DRC4 DYRK2 EARS2 EML3 EPHB2 ERBB2 ERCC2 ERLIN2 ERP44 EVA1A FAAP20 FADD FBXO38 FHOD3 FIS1 FLT3LG FOXP3 FSD2 FUZ G6PD GATC GDPD5 GID8 GLUL GLYCTK GMPPA GNG13 GPS2 GRAMD1A GRB2 GTF2F1 GYPC H2AC14 HARBI1 HCLS1 HIRIP3 HLA-DMA HMGN4 HOXC6 HSD17B8 IFT122 IFT38 INF2 INSYN2B ISCA1 ISOC2 ITFG2 ITPA ITPRID2 JMJD4 JOSD2 KCTD20 KHK KIF3C KRTCAP3 LAP3 LAPTM5 LEMD3 LIN7B LMAN2L LRCH1 LRPAP1 LRRC28 MAN2A2 MANEAL MAP6D1 MAPDA MAU2 MCAM MED17 MEIS3 MFSD6 MICA MIER2 MORC2 MPST MRPL12 MRPL22 MRPL48 MSMP MSTO1 MUC1 NAGA NALF1 NBEAL2 NDUFS8 NELFE NFATC2 NIP7 NIPAL3 NIPSNAP3A NKX3-1 NMNAT1 NMRAL1 NPFF NRP2 NSFL1C NSUN4 NUTF2 OR51B4 OTUD7B PAXBP1 PCED1B PDCD6IP PDCD7 PDCL3 PGAP3 PIERCE1 PIGG PIGU PIK3CD PINX1 PITPNA PKN1 PLEKHA5 PLEKHA8 POLR1A POLR1B PPP1CA PPP1R9B PRKCSH PRRC2A PSMA7 PXMP2 R3HDM4 RARA RDX REC8 REEP2 RIN1 RIN3 RNASEH1 RNF121 RPL35 RPL7L1 RPS14 RRP36 RRP8 RSBN1L RUFY1 S100A16 S100A2 SENP2 SENP3 SERPINB8 SFN SH2B2 SHMT2 SHPK SLC10A3 SLC20A2 SLC22A23 SLC31A1 SLC38A9 SLC39A7 SNAP29 SNTA1 SNURF SOD3 SP1 SPACA9 SPAG9 SRPK1 ST3GAL2 STBD1 STEEP1 STING1 STX8 TAB1 TAPBPL TBL3 THAP7 THEM4 THRAP3 TIMM10B TMEM183A TMEM186 TMEM50A TNFRSF1A TNRC6C TONSL TRABD2A TRAFD1 TRAM2 TRMT10B TRPV2 TSPAN5 TSPAN9 TSTD1 TUBA4A UNKL UQCC1 URB2 UXT VAMP5 VPS33B VPS9D1 WDR13 WDR41 WFS1 ZBTB17 ZBTB48 ZMIZ1 ZMYND10 ZNF274 ZNF395 ZNF414 ZNF497 ZNF562 ZNF649 ZNF710 ZNF778 ZNF839 ZSCAN5A

Column: EMS118799-supplement-Supplementary_table.xlsx-Table_2_Clusters-Unnamed_9
Caption: genes were deregulated in MLL4Q4092X MSCs compared to WT MSCs (Extended Data Fig. 9f, **Supplementary Table 1**)
Genes (72): ACAD9 ANKRD13A ANKRD13B APOBEC3F ARAF ARL6IP4 ATOH8 AZIN1 B4GALT3 BET1L CABIN1 CBL CDC42EP1 CENPO CENPX CRIM1 CTNNBIP1 DAB2 DKK1 ECHDC2 ELF4 ENPP1 ERAL1 FAM171A1 FAM187A FARP1 FBXO11 FOXK2 GNB1L GPR62 HRAS IDS KIAA1671 KMT5C LETM2 MGAT4B MOCS2 MPRIP MPZ NEDD8 NFRKB NPRL3 NRDC PAXX PCDHB2 PCNX1 PPOX PRAG1 RAB15 REEP5 REPS1 RPAP1 RPL39L RPL41 SETD9 SF1 SFXN1 SPAG8 SREBF1 STK25 TBX2 THBS1 TMEM106A TMEM106C TOR2A TRAPPC9 UPRT VAV2 WDR73 WIZ ZDHHC12 ZNF544

Column: EMS118799-supplement-Supplementary_table.xlsx-Table_2_Clusters-Unnamed_10
Caption: genes were deregulated in MLL4Q4092X MSCs compared to WT MSCs (Extended Data Fig. 9f, **Supplementary Table 1**)
Genes (111): ABCC4 ADAMTS16 ADCY7 AMOTL2 AP3B1 APCDD1L ARHGAP27 ARMCX5-GPRASP2 ARSJ ASXL1 BIN1 BMP2K C11orf24 C1orf167 C1orf74 CBR4 CCDC85C CDCA5 CDCA7 CDK5RAP1 CFAP45 CHIC2 CMC4 CMTM4 COL8A1 CRLS1 DKK3 EID2B EPB41 FBXL6 FBXO21 FBXO46 FNBP4 GALC GPRASP2 GPRIN1 HDLBP HEATR3 HERC2 HOXB2 HVCN1 ID1 IL4R INTS7 KIF4A KLHL22 KPNA2 LMNTD2 MAPRE3 MARK3 MB21D2 MED27 MIER1 MSH5 NAF1 NET1 NOC2L NOL6 NSMCE3 NT5DC1 NTAN1 OGFOD1 P3H1 PCID2 PDE4A PDSS2 PKNOX1 PREX1 PRR16 PRR5L PRRX1 PSME1 RFC5 RIOK1 RPGRIP1L RPL7 SAMD11 SDC4 SELENOK SERINC3 SETDB1 SIPA1 SLC1A3 SNRPA1 SOX9 SPATS2L SRD5A1 SSC5D TCFL5 TEX48 TICAM2 TIGD5 TIMM17A TMED7-TICAM2 TMEM69 TMEM87B TPST1 TRIM16 TRIP13 TRMT61B TSEN2 TVP23C TXNRD3 UBR1 UCK2 VMO1 YAF2 ZFP36L2 ZFYVE9 ZHX3 ZNF239

Column: EMS118799-supplement-Supplementary_table.xlsx-Table_2_Clusters-Unnamed_11
Caption: genes were deregulated in MLL4Q4092X MSCs compared to WT MSCs (Extended Data Fig. 9f, **Supplementary Table 1**)
Genes (55): ATE1 ATXN7L3B BHLHE41 CD70 CEP85 CFAP73 CLINT1 COPS8 DCLRE1B DDX47 DHRS12 DNAJC14 DNM2 ELAC1 EML4 EXOC2 GABARAPL2 GBP1 H2AC20 H4C4 HSD17B4 HTRA2 IL11 INTS10 LYAR MCRS1 MED30 MEST MPG MRPL49 MSN MTFMT MTHFSD NDUFB3 NPAS2 PEX39 PIP4K2B POLD3 PTPRM REXO5 RFC4 RPL26L1 RPP30 SLC16A2 SLC25A12 SMU1 SNAP47 SRCAP SURF4 TCTN2 TRIM32 USPL1 VPS37B YARS2 ZNF550

Column: EMS118799-supplement-Supplementary_table.xlsx-Table_2_Clusters-Unnamed_12
Caption: genes were deregulated in MLL4Q4092X MSCs compared to WT MSCs (Extended Data Fig. 9f, **Supplementary Table 1**)
Genes (1050): AAGAB AAMP AASDH ABHD16A ABHD2 ABL1 ABRACL ABRAXAS2 ABT1 ACOT13 ACOT2 ACP1 ACTR1B ACTR3 ACTR5 ACYP1 ADAM17 ADAR ADH5 ADNP2 ADORA2B AFMID AHCYL1 AHSA1 AIFM1 AIFM2 AKR1C1 ALAS1 ALDH7A1 ALDH9A1 ALG12 ALG8 ALKBH2 AMIGO2 ANKRD1 ANKRD27 ANKRD39 ANKRD40 ANP32B ANXA5 AOPEP AOX1 APH1A APP AQR ARAP1 AREG ARF1 ARF4 ARFGAP3 ARHGAP12 ARHGAP18 ARHGAP23 ARHGEF10L ARHGEF25 ARL8A ARMC10 ARMCX2 ARPC2 ARPC3 ASCC1 ASCC2 ASF1B ASH2L ATF6B ATG16L1 ATP1A1 ATP1B3 ATP5F1B ATP5F1C ATP5F1E ATP5MC2 ATP5MC3 ATP5PO ATP6V0E1 ATP6V1B2 ATP6V1C2 ATP6V1E1 ATP6V1G1 B3GALNT2 BABAM1 BACC1 BCDIN3D BCL2L2-PABPN1 BCL7B BECN1 BEX3 BGLAP BICRAL BLCAP BLOC1S2 BLOC1S4 BLTP1 BMS1 BNIP1 BOD1 BPGM BRD1 BRD2 BRF2 BRK1 BROX BTBD6 BUB1 BUD13 BZW2 C11orf98 C15orf61 C18orf32 C1QBP C1QTNF5 C1orf216 C1orf54 C22orf39 C3orf18 C5orf22 C6orf120 C6orf62 CALCOCO2 CALM2 CALM3 CALR CAMLG CAP1 CAPZB CARD19 CASP1 CBR1 CCDC12 CCDC138 CCDC25 CCDC51 CCDC73 CCDC93 CCN1 CCNB2 CCT2 CCT4 CCT5 CCZ1 CCZ1B CD164 CDC123 CDC23 CDC42 CDH13 CDK2AP1 CDK7 CDKN1B CDKN2D CDKN3 CDV3 CEBPG CEP112 CEP20 CEP57L1 CEP95 CFAP68 CFDP1 CFL1 CHCHD1 CHCHD3 CHEK2 CHMP1B CHMP5 CHMP7 CHPT1 CHST2 CIAO2A CIAO2B CIMIP2B CLIC1 CLMB CLN5 CLPP CLPTM1L CLTC CMC1 CMC2 CNBP CNIH4 CNPY2 COA4 COA6 COG1 COL16A1 COL4A1 COL6A3 COMMD4 COMMD5 COMMD6 COP1 COPB2 COPRS COPS7A COQ10B COQ2 COTL1 COX16 COX17 COX7A2L COX7B COX8A CPS1 CRADD CRTAP CRYZ CSDE1 CSNK1A1 CSNK2A2 CSTB CTBP1 CTDP1 CTNNB1 CTTN CTU2 CUL1 CUL3 CYB561D2 CYB5B CYFIP1 CYP51A1 CYTH1 DAD1 DALRD3 DAP3 DAW1 DAZAP2 DBI DCAF1 DCAF12 DCPS DCTN6 DDB1 DDOST DDX20 DDX24 DDX39B DDX50 DECR1 DEDD DEXI DGCR2 DGCR6L DGUOK DHRS7B DHX16 DHX38 DIPK2A DNAAF5 DNAJA1 DNAJC1 DNAJC8 DNMBP DOK1 DOLK DPF2 DPH7 DPP3 DRAP1 DSN1 DSTN DTX3 DUSP11 DUSP6 DUT DYNC2LI1 DYNLL1 DYNLRB1 DYNLT1 EBNA1BP2 EBPL ECH1 ECPAS EDC4 EDEM2 EED EEF1G EEIG1 EFCAB14 EFL1 EGFL8 EI24 EID2 EIF1 EIF2A EIF2AK3 EIF2B1 EIF2D EIF3D EIF3H EIF3I EIF3M EIF4A2 EIF4A3 ELK1 ELP5 EMC2 EMC4 EMC6 EMC7 EML1 EMP1 ENSA EPC1 EPHB4 ERCC1 ERCC3 ERG28 ERH ERICH1 ERLIN1 ESD ETFA EXOSC3 EXOSC8 EYA3 FADS2 FADS3 FAF1 FAF2 FAM120AOS FAM162A FAM177A1 FAM180A FAM216A FANCI FASTKD2 FAU FBXL4 FBXL5 FBXO24 FBXO25 FBXO30 FBXO7 FDCSP FDXACB1 FEN1 FERMT2 FGFR1OP2 FH FIP1L1 FKBP15 FKBP2 FMC1-LUC7L2 FNIP2 FOCAD FOXC1 FOXJ3 FOXO4 FRMD6 FUBP1 FXR2 FYRD1 G0S2 GABPB1 GADD45B GALE GANAB GAR1 GART GCN1 GEMIN6 GFM2 GFOD2 GGH GGNBP2 GID4 GIGYF2 GLB1 GLE1 GLO1 GLRX2 GMFG GNAS GNB2 GNG5 GOLPH3 GOLT1B GPALPP1 GPATCH2L GPBP1L1 GPKOW GPN1 GPR176 GPX1 GRHPR GSTCD GTF2E2 GUCD1 GXYLT2 GYS1 H1-0 H2AC11 H2AX H2AZ1 H2BC5 HACL1 HAX1 HBP1 HCCS HDAC8 HDDC2 HERC1 HEXB HIPK2 HIVEP1 HLA-A HMGCR HMGXB3 HNRNPA0 HNRNPA2B1 HNRNPF HNRNPH2 HNRNPK HNRNPL HNRNPU HOXA9 HPS6 HS2ST1 HSD17B1 HSD17B12 HSP90AB1 HSP90B1 HSPA1A HSPA1B HSPA9 HTATSF1 HYCC1 HYPK IAH1 IDNK IFI16 IFI30 IFIH1 IFNGR2 IFT20 IFT27 IGBP1 IL32 ILF2 ING3 INTS12 INTS13 INTS5 INTS9 IP6K2 IQCJ-SCHIP1 IRF2BPL ISOC1 ITGAE ITM2B ITPR3 IWS1 JOSD1 JUN JUNB KARS1 KATNA1 KATNB1 KBTBD2 KCTD10 KEAP1 KGD4 KIAA1191 KIF2C KIFC1 KIFC3 KLHDC3 KLHL9 KRT10 KRT34 KTI12 KYNU LAMTOR1 LAPTM4A LARP6 LAS1L LBHD1 LDLRAD3 LGMN LLGL1 LMCD1 LMNB1 LMNB2 LRFN4 LRIF1 LRP1 LRRC1 LRRC41 LRRC42 LRRC49 LSM1 LSM14B LTAP1 LTBR LTO1 LUC7L2 LYRM4 M6PR MAFF MAGEC2 MAGEF1 MAGOH MANF MAP3K4 MAPRE1 MAX MCCC1 MCL1 MCM2 MCM6 MDH1 MECP2 MED12 MED19 METTL17 METTL5 MGME1 MGST1 MIA2 MICOS10 MID1IP1 MIMS1 MIPEP MKS1 MLLT1 MMADHC MMP24-AS1-EDEM2 MOGS MORF4L1 MORF4L2 MPHOSPH6 MPLKIP MRFAP1 MRFAP1L1 MRPL16 MRPL3 MRPL36 MRPL4 MRPL42 MRPL44 MRPS11 MRPS14 MRPS31 MRPS33 MRPS5 MRPS9 MT1E MTCH2 MTHFD2 MTLN MTMR11 MTMR2 MTMR4 MTRFR MYDGF MYH9 MYL12A MYL12B MYOF NAA20 NAPA NAPEPLD NAT10 NCKAP1 NCOA4 NDEL1 NDRG1 NDUFA7 NDUFA8 NDUFAB1 NDUFB1 NDUFB5 NDUFC1 NDUFS2 NELFCD NFKBIA NFS1 NFU1 NFXL1 NGDN NGRN NIF3L1 NIPA2 NIPSNAP1 NIT1 NOA1 NOB1 NOL11 NONO NOP10 NOP16 NOP58 NOTCH2 NPM3 NPR2 NQO1 NRDE2 NSD2 NSMCE2 NT5C NT5C3B NUDCD2 NUDT12 NUDT2 NUMBL NUP205 NUP93 OARD1 OCIAD1 OCIAD2 OIP5 OSBPL9 OSGIN2 OST4 OSTC OSTF1 OXSR1 PA2G4 PABPC1 PABPC4 PABPN1 PAFAH1B2 PAICS PALB2 PALM2AKAP2 PARD3 PBDC1 PCNA PCTP PDCL PDE12 PDHA1 PDHB PDIA6 PEBP1 PEF1 PEX7 PFDN1 PFDN2 PFDN6 PFN1 PHC2 PHF19 PHF5A PHF8 PHLDA1 PHLDA2 PIEZO1 PIGB PIGC PIGO PIGP PIGW PIGY PIH1D1 PIK3C3 PIM2 PIM3 PIP5K1A PITRM1 PLAUR PLIN2 PMP22 PNP POGZ POLR1C POLR1D POLR1H POLR2B POLR2C POLR2D POLR2H POLR3E POP4 POPDC3 POT1 PPA2 PPIF PPP1R10 PPP1R2 PPP2R1A PPP3R1 PPP4R3A PPWD1 PQBP1 PRC1 PRDM4 PRDX3 PRKAR1A PRMT5 PRNP PROCR PRPF18 PRPF8 PRPS1 PRRC1 PRSS12 PRSS23 PRUNE1 PRXL2C PSAT1 PSMA1 PSMA2 PSMA6 PSMB4 PSMB8 PSMD14 PSMD3 PSMD7 PSMD9 PSMG1 PSMG2 PSPC1 PTPN12 PTPN2 PTPN21 PYM1 PYURF QKI R3HDM2 RAB10 RAB31 RAB5B RAB5IF RAB9A RACK1 RAD23B RAD51C RAD54L RADIL RAI14 RALB RAN RBBP6 RBM14-RBM4 RBM22 RBM28 RBM4 RBM4B RBM5 RBMX2 RBPMS RBSN REXO2 RFT1 RGS14 RGS19 RGS2 RHEB RHOA RHOBTB3 RIDA RINT1 RMDN3 RMI2 RMND5A RNASET2 RNF114 RNF126 RNF14 RNF145 RNF166 RNF19B RNMT RPAIN RPF1 RPGR RPL13 RPL13A RPL15 RPL17-C18orf32 RPL22L1 RPL23 RPL27 RPL30 RPL35A RPL36A-HNRNPH2 RPL38 RPL5 RPL7A RPLP0 RPS19BP1 RPS21 RPS24 RPS29 RRAGA RSAD1 RSL1D1 RSRP1 RUSC2 RUSF1 RYK S100A6 SAMD4B SARAF SAYSD1 SCD SCHIP1 SCP2 SDF4 SEC11A SEC23A SEC61B SEC61G SELENOF SELENOH SELENOS SEM1 SEMA4C SEPHS2 SERF2 SETD3 SETD7 SF3B4 SGCB SGPP1 SGSH SH3KBP1 SHFL SHOC2 SIAE SIAH1 SLAIN2 SLC25A13 SLC25A24 SLC25A3 SLC25A38 SLC25A5 SLC27A3 SLC35B1 SLC36A1 SLC37A3 SLC39A1 SLC39A9 SLC41A3 SLC4A1AP SLC71A2 SLC9A6 SMG8 SMIM19 SMIM20 SMIM26 SMNDC1 SMS SMUG1 SMYD3 SNAP23 SNAPC1 SNRNP200 SNRNP27 SNRPB2 SNRPC SNRPD2 SNRPD3 SNRPF SNRPN SNX15 SP100 SP110 SP140L SPAG16 SPCS1 SPEN SPG21 SPIRE1 SPSB1 SPTLC1 SQLE SQOR SRBD1 SRF SRGN SRPRA SRPX SRR SRXN1 SS18 SSB SSR2 SSR3 STC2 STRIP1 STT3A STX4 SUGCT SUPT5H SURF6 SVIP SYNJ2BP-COX16 SYT11 SYTL3 SYVN1 TADA3 TAF5L TAP1 TAP2 TBC1D7 TBCA TBCB TBPL1 TBX3 TCEAL8 TCEAL9 TCOF1 TCTN3 TEFM TEX10 TEX30 TFAM TFAP4 TFRC TGIF2-RAB5IF TGS1 THADA THAP11 THAP4 THG1L THRA THUMPD2 TICAM1 TIMM9 TIMMDC1 TLNRD1 TM2D1 TM7SF3 TMBIM1 TMCC2 TMED2 TMED7 TMED9 TMEM109 TMEM129 TMEM138 TMEM14A TMEM167B TMEM205 TMEM230 TMEM38B TMEM39B TMEM59 TMEM97 TMEM9B TMSB10 TNFAIP8 TNFRSF10B TNFRSF12A TNPO3 TOMM20 TOMM22 TOMM34 TOMM40 TOMM5 TOMM6 TP53I13 TP53RK TPD52L2 TPMT TRAM1 TRAPPC13 TRIM25 TRIP4 TRMO TRMT112 TRNAU1AP TSC22D4 TSSK4 TTC5 TTC8 TUBB3 TUBGCP3 TUSC3 TUT7 TWF2 TXNDC11 TXNRD1 UBAP2L UBE2D1 UBFD1 UBP1 UBQLN1 UBXN8 UHRF2 ULK3 UNK UQCC6 UQCRC2 USF2 USP1 USP21 USP40 UTP14A UTP6 VAPA VASP VCF2 VDAC2 VIM VMA21 VMA22 VMP1 VOPP1 VPS11 VPS13D VPS37A VPS72 WASF1 WASHC2A WASHC2C WBP2 WDR20 WDR3 WDR70 WDR75 WRAP73 WSB2 XPO5 XRCC5 YAE1 YBX3 YWHAE ZBTB14 ZBTB22 ZBTB40 ZC3H18 ZCCHC8 ZCRB1 ZDHHC20 ZFP1 ZFYVE21 ZFYVE27 ZHX1 ZNF16 ZNF211 ZNF226 ZNF283 ZNF354A ZNF410 ZNF462 ZNF512 ZNF561 ZNF655 ZNF664 ZNF77 ZNF789 ZNHIT3 ZSCAN9 ZSWIM7 ZSWIM8

Column: EMS118799-supplement-Supplementary_table.xlsx-Table_2_Clusters-Unnamed_13
Caption: genes were deregulated in MLL4Q4092X MSCs compared to WT MSCs (Extended Data Fig. 9f, **Supplementary Table 1**)
Genes (102): ABCF3 ACO2 ACTN1 ANKFY1 API5 ARHGEF12 ARHGEF7 ARL16 ARPC5L ATG16L2 BCAP31 BCOR BMP6 C1orf35 CAPN2 CASKIN1 CAST CMTR1 COPS3 COPS9 CYB5A CZIB DCAF6 DDX1 DERA DOLPP1 DPY19L1 DTD1 EHD3 EID1 EIPR1 EMC8 FAM168B FBXO9 FIRRM FOXK1 GBE1 GEMIN4 GLT8D1 GMPR2 GPR37L1 GTF3C1 HAGH HOXB7 HYAL2 IGSF8 ING2 ITGBL1 JAK1 JMJD6 JTB KRTAP2-3 LAMB1 LARP1B LASP1 LIMA1 NAV3 NHP2 NSF NSUN2 NUDT3 NUP214 PARD6A PCMT1 PDAP1 PDCD1LG2 PI4KA PLP2 PNRC2 POMGNT1 PPP1R35 PRICKLE3 PTPN1 PURA RAB23 RALBP1 RGS10 RPS10-NUDT3 SARNP SCAP SFSWAP SH3BP4 SLC11A2 SNAPIN SNRPD1 SPARC SPINDOC SRSF2 SSH1 STK17A STK32A TEPSIN TERF2IP TIMM29 TMEM184C TRIP6 TSPAN3 TXNDC5 UBE2A UBE2K UBTF YPEL1

Column: EMS118799-supplement-Supplementary_table.xlsx-Table_2_Clusters-Unnamed_14
Caption: genes were deregulated in MLL4Q4092X MSCs compared to WT MSCs (Extended Data Fig. 9f, **Supplementary Table 1**)
Genes (371): ABCE1 ABHD17B ABI1 ADGRA2 ADGRL4 AGPAT1 AHCTF1 AHI1 AKAP12 ANKMY2 ANKRD28 ANP32E AP1AR APPL1 ARID2 ARMCX3 ARV1 ASH1L ASPH ASPM ATG3 ATP2B1 ATP5PB ATP5PF ATP6V1D ATPAF1 ATXN7 AXIN1 BBS2 BCAT1 BLOC1S6 BRD8 BTBD2 BTF3 C12orf75 C15orf40 CALD1 CAPN10 CAPN7 CAPZA1 CAPZA2 CATSPER3 CBX3 CCDC106 CCDC34 CCNC CDAN1 CDC50A CDK4 CEBPZ CELF1 CENPU CENPV CEP120 CEP152 CFAP298 CFB CHD1 CLASP1 CLDN12 CLDN22 CLIP1 CLK3 CMSS1 CNIH1 CNOT10 CNOT4 COQ8A COX6B1 CPNE3 CPPED1 CRNKL1 CTR9 CTTNBP2NL CUL4B CWC25 CYCS DARS1 DDIAS DDX6 DEK DHCR24 DHX29 DIMT1 DNAH11 DNAJB11 DNAJB4 DNAJC13 DNAJC25-GNG10 DNAJC3 DOCK10 DOCK4 DOP1A DPM1 DTNBP1 DUSP12 ECD EEF1E1 EFR3A EHBP1 EIF2B2 EIF2S2 EIF2S3 EIF4G2 EIF5B ELOC EPRS1 ERGIC2 ERLEC1 ESF1 ESPL1 ETFRF1 EXO1 EXOSC10 FAM3C FHIP1B FLII FST FUBP3 GALNT1 GINS3 GLS GNG10 GOLIM4 GPATCH1 GPBP1 GPSM2 GTF2H5 GTF3C6 GTPBP4 H3-3B HDAC2 HDGF HDGFL3 HDHD3 HERC4 HES7 HIBCH HIPK3 HLA-C HMGB1 HNRNPA1 HNRNPH1 HNRNPH3 HOXA5 HPF1 HSCB HSPD1 HSPE1 HSPE1-MOB4 IER2 IFIT5 IFRD1 IFT172 IFTAP IK KIF7 KLC4 KPNA5 LANCL1 LDHAL6A LDHB LRPPRC LSM5 LSM6 LTB LTV1 LZIC MAGEA12 MAP3K2 MAP3K7 MBD4 MBNL1 MED4 METAP1 METTL25B MFF MFSD11 MIX23 MLF1 MOB4 MON1B MOSPD1 MRPL15 MRPS35 MSANTD4 MSL3 MTMR10 MTMR6 MYG1 N4BP2L2 NAA35 NACA NAE1 NAP1L1 NARS1 NCOA5 NDUFAF2 NDUFB8 NDUFS4 NFATC3 NGLY1 NOL8 NR2C1 NUF2 OBI1 OPA1 ORC1 ORC3 PAPOLA PARPBP PCCA PDCD2 PDCD5 PDS5A PHF12 PHYKPL PI4KB PIK3R4 PJA2 PLEKHF1 PLOD2 PLS3 PMS1 POLR1E POLR1F POLR2K POR PPID PPIG PPP1R11 PPP1R3C PPP2CB PPP4R2 PPP4R4 PREPL PSIP1 PSMA3 PSMB7 PSMC6 PSMD6 PSME4 PTCD2 PTGIR PUM3 PUS7L QSER1 RAB2A RABGGTB RANBP2 RANBP9 RANGRF RBM10 RBM12 RBM39 RBMXL1 RCBTB2 REEP3 RNF115 RNF214 RNF6 ROBO3 RPAP3 RPL31 RPS25 RPS3A RPS4X RSL24D1 RSRC2 RTRAF SACM1L SAMTOR SCOC SDR39U1 SEC24B SF3B1 SFI1 SFT2D1 SGO2 SIN3B SLC25A25 SLC30A9 SLC33A1 SLC35B3 SLC45A3 SLFN12 SLIT2 SLK SMC4 SMC5 SMIM15 SNW1 SNX14 SON SPART SPCS3 SREK1 SSBP1 STT3B SUB1 SUN1 SUOX SURF2 SYPL1 TADA2A TAF9 TAF9B TARS1 TBCE TCEAL3 TCF12 TCP1 TFG THAP5 THOC2 THOC7 TIA1 TMA16 TMEM219 TMEM267 TMPRSS15 TMX1 TMX3 TOP2A TOP2B TRA2A TRIP12 TRMT1L TSHZ1 TTC14 TTF1 TTK TUSC1 TXNL4B U2SURP UAP1 UBA5 UBE2E1 UBE2H UBE2V2 UBE3A USP24 UTY UXS1 VBP1 VIRMA VPS35 VTA1 WASHC4 WASHC5 WDHD1 WDR36 WDR89 YME1L1 ZBTB33 ZC3H15 ZFAND6 ZMYM4 ZNF12 ZNF146 ZNF175 ZNF189 ZNF266 ZNF419 ZNF451 ZNF596 ZNF670 ZNF75A ZNF770 ZNF830 ZWILCH

Column: EMS118799-supplement-Supplementary_table.xlsx-Table_2_Clusters-Unnamed_15
Caption: genes were deregulated in MLL4Q4092X MSCs compared to WT MSCs (Extended Data Fig. 9f, **Supplementary Table 1**)
Genes (92): AMOTL1 ANLN AP3M2 ARF6 BAG6 BICD2 C16orf46 C2orf92 CASP2 CCNA2 CDC34 CHST11 CKAP5 CLSPN COASY CPT1C DCTPP1 DEPDC5 DMPK EFTUD2 EIF5 EPN2 EPS15L1 FANCL FBRSL1 FIG4 GCNT2 GDI1 HEG1 HM13 IFFO2 IFT25 IL17RB IL27RA ITGB5 KCTD3 LHFPL6 LMBRD2 MACF1 MACIR MAP1B MAP4 MBOAT2 MYPOP NT5E PAN3 PCBP2 PDK1 PHF7 PIR PITX2 PKD2 PKP4 PLEKHA3 PREB PTP4A2 PTTG1IP PYGL RAVER2 RCC1L RIOX2 RRAS2 RRM2 SAE1 SAR1A SETD1B SF3A1 SFT2D2 SHQ1 SLC29A1 SNRPB SNX5 STMN1 SZRD1 TIAL1 TMED4 TMEM11 TMEM131L TMEM200A TMOD3 TRAPPC4 TUBA1B TUBA1C UBA2 UBE2L3 VAMP3 VTI1B ZFHX4 ZMYND11 ZNF200 ZNF232 ZNF573
